Paper: PMC9186755
Source: Rummagene, which extracts columns of genes from supplementary tables. Genes are given as human symbols even where the study used another organism, and not in the table's order.

Column: aging-14-204101-s004.xlsx-Supplementary_Table_6-Unnamed_8
Caption: 20 cancer types and applied them on YuceOne to detect mutations and predict neoantigens (**Supplementary Table 6**)
Genes (768): ABCB1, ABI1, ABL1, ABL2, ABR, ACIN1, ACKR3, ACSL3, ACVR1, ADAMTS12, ADAMTS7, ADGRB2, ADGRD1, ADH1B, ADRB3, AFDN, AFF1, AFF3, AFF4, AKAP9, AKT1, AKT2, ALDH2, ALK, ALKBH8, ALPK2, AMER1, ANK3, AP1S1, APC, APCS, APOBEC3B, AR, ARHGAP26, ARHGEF12, ARID1A, ARID1B, ARID2, ARNT, ARTN, ASPSCR1, ASTE1, ASXL1, ATF1, ATIC, ATM, ATP1A1, ATP1B2, ATP2B3, ATR, ATRX, AXIN1, AXIN2, B2M, BACE2, BAHD1, BAP1, BARD1, BCL10, BCL11A, BCL11B, BCL2, BCL2L11, BCL3, BCL6, BCL7A, BCL9, BCL9L, BCOR, BCORL1, BCR, BEND3, BIRC3, BLM, BMP7, BMPR1A, BRAF, BRCA1, BRCA2, BRD3, BRD4, BRDT, BRIP1, BUB1B, C8A, CACNA1D, CALR, CAMTA1, CANT1, CANX, CARD11, CARNMT1, CARS1, CASP8, CBFB, CBL, CBLB, CBLC, CCDC6, CCNB1IP1, CCND1, CCND2, CCNE1, CD226, CD74, CD79B, CD93, CDC73, CDH1, CDH10, CDH6, CDK12, CDK4, CDK6, CDKN1B, CDKN2A, CDKN2C, CEBPA, CELSR1, CEP43, CEP89, CFAP90, CHCHD7, CHD4, CHEK2, CHIC2, CIC, CIITA, CILP, CLCN2, CLIP1, CLP1, CLTC, CLTCL1, CNBP, CNOT1, CNOT3, CNTN4, CNTRL, COL1A1, COL2A1, COL5A1, COX6C, CREB1, CREB3L2, CREBBP, CRTC1, CRTC3, CSF1R, CSF2RB, CSF3R, CSMD3, CTCF, CTNNB1, CUL1, CUX1, CXCR4, CYLD, CYP19A1, CYP2D6, DAZAP1, DCAF4L2, DCC, DCP1B, DCSTAMP, DCT, DCTN1, DDB2, DDIT3, DDR2, DDX10, DDX3X, DDX5, DDX6, DDX60L, DEFB126, DEK, DGKB, DICER1, DMXL2, DNAH10, DNAH5, DNAH7, DNAJB1, DNM2, DNMT3A, DOCK2, DOCK8, DPYD, DROSHA, DTX1, DYNC1H1, DYNC2I1, EBF1, ECT2L, EGFR, EIF2B3, EIF3E, EIF4A2, ELF4, ELL, ELMO1, ELN, ELOA, EML4, ENPP6, EP300, EPHA7, EPHB2, EPS15, ERBB2, ERBB3, ERBB4, ERC1, ERCC1, ERCC2, ERCC3, ERCC4, ERG, ETNK1, ETV1, ETV5, ETV6, EWSR1, EXT1, EXT2, EZH2, EZR, FAM111B, FAM131B, FAN1, FANCA, FANCC, FANCD2, FANCE, FANCF, FANCG, FAS, FAT1, FAT4, FBXO11, FBXO38, FBXW7, FCAMR, FCGR2B, FCRL4, FEV, FGFR1, FGFR2, FGFR3, FGFR4, FH, FIGN, FIP1L1, FLCN, FLI1, FLT3, FLT4, FNBP1, FOXA1, FOXL2, FOXO1, FOXO3, FOXO4, FOXP1, FSTL3, FUBP1, FUS, FUT9, FZD6, FZR1, GABRG1, GAS7, GATA1, GATA2, GATA3, GNA11, GNAQ, GNAS, GOLGA5, GOLGA8H, GOPC, GPC3, GPHN, GPR141, GRIN2A, GRM3, GRXCR1, GSTO2, GSTP1, H3-3A, H3-3B, H3C11, H4C9, HERPUD1, HEY1, HIF1A, HIP1, HK3, HLA-B, HLA-DRB1, HLF, HNF1A, HNRNPA2B1, HOOK3, HOXA9, HOXD13, HPD, HRAS, HRNR, HSP90AA1, HSP90AB1, HSPA4, HSPA5, HSPA8, HYDIN, IDH1, IDH2, IFT140, IGFBP4, IKBKB, IKZF1, IL16, IL21R, IL6ST, IL7R, INSRR, IRAK3, IRF4, ITGA10, ITK, ITPKB, JAK1, JAK2, JAK3, JAZF1, JUN, KAT6B, KCNA1, KCNJ5, KCNN2, KCNT2, KDM5A, KDM5C, KDM6A, KDR, KDSR, KEAP1, KIAA0319L, KIAA1549, KIF14, KIF20B, KIF5B, KIT, KLC1, KLF6, KLHDC7A, KLHDC8A, KMT2A, KMT2C, KMT2D, KNL1, KRAS, KRT4, KRT73, KRTAP22-2, KTN1, LASP1, LCK, LCP1, LEF1, LHCGR, LHFPL6, LIFR, LIG3, LMNA, LMO1, LOC102724594, LPP, LRBA, LRIG3, LRP1B, LSM14A, LYL1, LZTR1, MAFB, MAGI1, MALT1, MAML2, MAP1S, MAP2, MAP2K1, MAP2K2, MAP2K4, MAP2K7, MAP3K1, MAP3K13, MAP7, MAPK1, MAPRE3, MAX, MDM2, MDM4, MECOM, MED12, MEN1, MET, MFRP, MITF, MLF1, MLH1, MLH3, MLLT1, MLLT10, MLLT11, MLLT6, MN1, MNX1, MPL, MRPL36, MRTFA, MSANTD3-TMEFF1, MSH2, MSH3, MSH6, MSI2, MSN, MTHFR, MTMR9, MTOR, MUC1, MUC12, MUC4, MUTYH, MYB, MYBPC3, MYC, MYCN, MYD88, MYH11, MYH9, MYO5A, MYO7B, NAB2, NACA, NBN, NCKIPSD, NCOA1, NCOA2, NCOA4, NCOR1, NCOR2, NCR1, NDRG1, NEFH, NEK6, NETO1, NEUROD1, NF1, NF2, NFATC2, NFE2, NFE2L1, NFE2L2, NFIB, NFKB2, NFKBIE, NGRN, NHSL3, NIN, NLK, NME8, NONO, NOTCH1, NOTCH2, NPAP1, NPBWR2, NPM1, NR4A3, NRAS, NRG1, NRXN2, NSD1, NSD2, NSD3, NT5C2, NTRK1, NTRK3, NUMA1, NUP214, NUP98, NUTM1, OGDH, OLIG2, OMD, OR14A16, OR2G6, OR2T2, OR52H1, OR52N5, OR5AS1, OR5H14, OR6C2, OTOP1, PAFAH1B2, PALB2, PAX3, PAX5, PAX8, PBRM1, PBX1, PCDH15, PCDHA3, PCDHA4, PCDHA8, PCDHB15, PCDHB16, PCDHB3, PCDHB7, PCM1, PCSK7, PCSK9, PDE4DIP, PDGFRA, PDGFRB, PDIA3, PEAR1, PER1, PHF6, PHOX2B, PICALM, PIK3CA, PIK3R1, PIM1, PIP5K1C, PLAG1, PLAGL2, PLCG1, PLEKHA6, PLOD1, PLXNB3, PML, PMS1, PMS2, PNPLA5, POLE, POT1, PPARG, PPARGC1B, PPFIBP1, PPP2R1A, PPP6C, PRCC, PRDM1, PRDM16, PRF1, PRKACA, PRKAR1A, PRKDC, PROC, PRRX1, PRX, PSIP1, PTCH1, PTEN, PTK6, PTPN11, PTPN13, PTPRB, PTPRC, PTPRK, PWWP2A, PXDNL, RABEP1, RAC1, RAD17, RAD21, RAD51, RAD51C, RAF1, RALGDS, RANBP17, RANBP2, RAP1GDS1, RARA, RB1, RBM10, RBM15, RBMX, RECQL4, REL, RELN, RET, RGS22, RHOH, RMI2, RNF213, RNF43, RNMT, ROS1, RPL5, RPN1, RSPO3, RUNX1, RUNX1T1, RYR3, SBDS, SCAF4, SDC4, SDHA, SDHAF2, SDHC, SDHD, SEC14L2, SEC14L3, SEC31A, SET, SETBP1, SETD1B, SETD2, SF3B1, SFPQ, SGO2, SH2B3, SH3GL1, SHTN1, SLC17A6, SLC27A3, SLC30A4, SLC34A2, SLC35F5, SLC39A14, SLC45A3, SLC7A2, SLC9C1, SLTM, SMAD2, SMAD3, SMAD4, SMARCA4, SMARCB1, SMARCD1, SMARCE1, SMO, SMOX, SND1, SNX25, SOCS1, SOCS5, SOX2, SPECC1, SPEN, SPOP, SRC, SRGAP3, SRSF2, SRSF3, SS18, SS18L1, SSX1, ST14, STAG2, STAT3, STAT5B, STAT6, STIL, STK11, STRN, SUZ12, SYK, TAF15, TAL1, TAL2, TAS2R42, TBC1D9, TBCK, TBL1XR1, TBX18, TBX3, TCERG1, TCF12, TCF3, TCF7L2, TCL1A, TECTA, TENT5C, TERT, TET1, TET2, TEX10, TFE3, TFG, TFPT, TFRC, TGFBR2, TGIF1, THRAP3, TIMP3, TMEFF1, TMEM214, TMPRSS13, TMPRSS2, TNFAIP3, TNFRSF17, TNR, TOP1, TP53, TPCN1, TPM3, TPM4, TPR, TRAF7, TRIM24, TRIM33, TRIOBP, TRIP11, TRIP12, TRRAP, TSC1, TSC2, TSHR, TTI1, TTL, TTN, TYRP1, U2AF1, UBR5, UGT1A1, UGT1A10, UGT1A3, UGT1A4, UGT1A5, UGT1A6, UGT1A7, UGT1A8, UGT1A9, UGT2B7, USP6, USP8, UTP23, UVSSA, VHL, VTI1A, WDCP, WNK1, WNT16, WRN, WT1, WWTR1, XPA, XPC, XPO1, XRCC1, YWHAE, ZBED4, ZBTB16, ZBTB49, ZCCHC8, ZFHX3, ZFHX4, ZNF112, ZNF233, ZNF331, ZNF384, ZNF521, ZNF793, ZNF844, ZRSR2
